Gene lists read by software from the paper's tables and supplementary files (Rummagene). Names were converted to human gene symbols, whatever the organism studied; row order is not kept.

Genes (7): PHF1 JARID2 AEBP2 MTF2 EZH2 SUZ12 EPOP
Column: NIHMS2062860-supplement-SI_1.pdf-0-EZH1

Genes (5): CBX4 CBX2 JARID2 PHF1 AEBP2
Column: NIHMS2062860-supplement-SI_1.pdf-7-RBBP7; NIHMS2062860-supplement-SI_1.pdf-7-RBBP4_RBBP7

Genes (12): PCGF5 CBX4 CBX6 PHC1 RING1 CBX8 PHC3 RNF2 PCGF6 YAF2 RYBP BMI1
Column: NIHMS2062860-supplement-SI_1.pdf-10-CBX7

Genes (5): CBX4 PCGF3 PHC2 PCGF1 BMI1
Column: NIHMS2062860-supplement-SI_1.pdf-10-Unnamed_1

Paper: PMC11931288
